Paper: PMC9161328
Source: Rummagene, which extracts columns of genes from supplementary tables. Genes are given as human symbols even where the study used another organism, and not in the table's order.

Column: CJP2-8-395-s002.xlsx-Table_S1-Unnamed_1
Caption: TTO at the time of the analysis (2012–2019, Figure 2 and supplementary material, Table **S1**)  Table S1. List of actionable mutations detected by WGTA  Click here for additional data file
Genes (14): ALK BRAF BRCA1 BRCA2 CDK4 EGFR ERBB2 FGFR2 KIT NTRK1 NTRK2 PIK3CA RET ROS1
